Gene lists read by software from the paper's tables and supplementary files (Rummagene). Names were converted to human gene symbols, whatever the organism studied; row order is not kept.

Genes (13): FAU HTR1E RPS18 RPS19 RPS20 RPS21 RPS23 RPS24 RPS25 RPS26 RPS27 RPS28 RPS29
Column: 41377_2024_1541_MOESM1_ESM.docx-5-Ref

Paper: PMC11362162
